Paper: PMC520825
Source: Rummagene, which extracts columns of genes from supplementary tables. Genes are given as human symbols even where the study used another organism, and not in the table's order.

Column: 1479-5876-2-32.nxml--Name
Caption: Eleven of the 2**1**  X chromosome genes showing two-fold or greater change following BRCA1 expression in HCC1937 BRCA1-null cellsLOC139135ESTCSTF2JM11ZNF6LOC158572KLF8ED1TIMP1FLJ23614
Genes (6): CCDC120 CSTF2 EDA KLF8 TIMP1 ZNF711
